Paper: PMC5806531
Gene lists read by software from the paper's tables and supplementary files (Rummagene). Names were converted to human gene symbols, whatever the organism studied; row order is not kept.

Column: v1.xml-Table_1-Loci
Genes (10): ACTG1, CCDC50, CIB2, DIAPH1, GJB2, GJB6, MYO15A, OTOF, SMPX, TMC1

Column: v1.xml-Table_1-Gene
Genes (11): ACTG1, CCDC50, CIB2, DIAPH1, GJB2, GJB6, MYO15A, OTOF, SMPX, TECTA, TMC1
